Paper: PMC8220152
Source: Rummagene, which extracts columns of genes from supplementary tables. Genes are given as human symbols even where the study used another organism, and not in the table's order.

Column: fcell-09-680100.nxml--DUBs
Caption: most widely studied, and they could also regulate the stem cell factors and SRSs (**Table 1**)  The DUBs associated with stem cell factors and the stemness-related signalsβ-cateninTGFβR-1IRF8Notch1NEK2PTENFOXP3DVLTAB2 and TAB3MDM2TET2BMI1PD-L1SOS1MYCMED1TRAF˴Bcl-3NF-κBTRAIL
Genes (6): CYLD, USP14, USP15, USP22, USP4, USP7

Column: fcell-09-680100.nxml--Substrates
Genes (13): BMI1, CD274, DVL1, FOXP3, IRF8, MDM2, MED1, MYC, NEK2, PTEN, SOS1, TET2, TNFSF10
